Gene lists read by software from the paper's tables and supplementary files (Rummagene). Names were converted to human gene symbols, whatever the organism studied; row order is not kept.

Genes (12): CASP3 CAT EGFR ESR1 IGF1R KDR MAPK1 MET MMP9 NQO1 PGR SOD2
Column: 12672_2025_Article_3622.nxml-Table_1-Gene_symbol; 12672_2025_Article_3622.nxml-Table_2-Symbol

Genes (267): ACP3 ADAM17 ADAMTS17 ADH1C ADH5 ADK AGXT AHCY AKR1B1 AKR1C1 AKR1C2 AKR1C3 AKT1 AKT2 ALB ALDH2 ALDOA AMD1 AMY1B AMY2A ANG ANXA5 APCS APOA2 APRT AR ARG2 ARHGAP1 ARL5B ARSA ATOX1 AURKA AZGP1 B3GAT3 BACE1 BAG1 BCAT2 BCHE BHMT BIRC7 BLVRB BMP7 BST1 BUB1B-PAK6 C1R C1S C8G CA1 CA12 CA2 CASP3 CASP7 CAT CBR1 CCL24 CCL5 CCNA2 CD1A CD209 CDA CDC42 CDK2 CDK6 CES1 CFB CFD CHEK1 CHIT1 CLK1 CMA1 CPB1 CRAT CSK CSNK1G2 CSNK2A1 CTNNA1 CTSB CTSD CTSF CTSK CTSS CTSV CYP2C9 DAPK1 DCK DDX6 DHFR DPP4 DTYMK DUSP6 EGFR ELANE EPHA2 EPHB4 EPHX2 ERBB4 ERI1 ESR1 ESR2 ESRRG F10 F2 F7 FABP4 FABP6 FAP FCAR FGFR2 FHIT FKBP1A FNTA GALE GALK1 GBA1 GC GCK GM2A GNPDA2 GPI GSK3B GSR GSTA3 GSTM2 GSTP1 GSTT2B HAGH HCK HDAC8 HEXB HINT1 HK1 HMGCR HPGDS HPN HPRT1 HRAS HSD11B1 HSD17B1 HSP90AA1 HSPA8 ICAM2 IGF1R IL2 IMPA2 IMPDH1 IMPDH2 INSR ISG20 ITK JAK2 JAK3 KDR KIF11 KIT KYAT1 LCN2 LDHB LGALS2 LGALS3 LGALS7B LSS LYZ MAN1B1 MAPK1 MAPK10 MAPK14 MAPK8 MAPKAPK2 ME2 MET METAP1 MIF MMP12 MMP13 MMP7 MMP8 MMP9 MTAP MTHFD1 NCOA2 NCS1 NMNAT1 NOS2 NOS3 NPR3 NQO1 NR1H2 NR1H3 NR1H4 NR1I2 NR3C2 NT5M OTC PADI4 PAH PCK1 PDE3B PDE4B PDE4D PDE5A PDHB PDPK1 PGR PKIA PLA2G10 PLA2G2A PLAU PLEKHA4 PNMT PNP PNPO PPARA PPARG PPIA PRKCQ PRSS1 PTGS1 PTGS2 PTPN1 PTPN11 PYGL RAB11A RAB5A RAC2 REG1A REN RHEB RHOA RNASE2 RNASE3 RNASEL RTN4R RXRA SEC14L2 SELP SERPINA1 SETD7 SHBG SHMT1 SOD2 SORD SRC SRM SRR ST14 STAT1 STS SULT2A1 SYK TGFBR1 TGFBR2 TGM3 THRA THRB TK1 TNK2 TOP2B TPH1 TPI1 TRAPPC3 TREM1 TTR TYMP UCK2 UMPS XIAP ZAP70
Column: 12672_2025_3622_MOESM1_ESM.xlsx-Sheet1-ABO

Genes (284): ADAMTS1 AKR1C1 ALCAM ALK ALOX5 ANKRD22 ANXA1 APC AREG ARHGEF7 ATF3 ATM AURKA AVEN AXL BCL2 BEND4 BIRC5 BPIFA1 CA9 CARD18 CASP3 CASP8 CASS4 CAT CBFA2T2 CBLL1 CCNH CCR7 CD274 CD300A CD74 CD80 CD9 CDC25B CDH13 CDK1 CDK13 CDK14 CDK2 CDK4 CDK6 CDK7 CDK9 CDKN2A CEACAM7 CELF1 CERT1 CHD5 CHEK1 CHFR CHGA CHPF CHRNA4 CLPTM1L CNDP2 COL7A1 CORO1C CSF3 CST6 CTAG1B CXCL13 CXCL8 CXCR5 CYLD CYP2C9 CYP2E1 DAP DAPK1 DCN DEUP1 DKK1 DLL3 DNMT1 DRD2 DUSP1 DUSP3 E2F1 E2F2 E2F3 E2F5 E2F6 E2F7 E2F8 EGF EGFL7 EGFR EML4 ENO1 ENO2 EPHA2 EPHB2 EPHB4 ERCC1 ERGIC3 ESR1 ESR2 ETV4 FASLG FGF2 FGF9 FGFR1 FHIT FLOT1 FLT3 FOXM1 FOXN1 FOXO3 GABPA GCLC GIPR GOLPH3 GPR135 GRIK2 GSTM2 GSTP1 HEPACAM HES1 HIC1 HIF1A HOPX HOXA11 HOXB5 HSP90B1 HSPA5 IDO1 IFITM1 IGF1 IGF1R IKBKB IL10 IL12RB2 IL36R IL6 IL6R ILF2 IRF1 ITGB1 ITGB4 KDM1A KDR KEAP1 KIF5B KIT KLF2 KLF4 KRAS LAMC2 LAMTOR5 LATS2 LDLR LGALS1 LILRB1 LIMD2 LONP1 LRRC59 MACIR MAGEA3 MAGEC2 MAP2K1 MAP2K2 MAPK1 MCF2L MCOLN1 MDK MDM2 MET MMP1 MMP11 MMP19 MMP7 MMP9 MS4A1 MT3 MTOR MUC1 MXRA5 MYC NCOA3 NDRG1 NEK2 NFE2L2 NNAT NOTCH3 NOX4 NQO1 NRAS NRG3 NRG4 NTRK1 NTRK2 NTRK3 OPRM1 OSMR OXTR PCNA PDCD1 PDGFRA PDGFRB PDK1 PDPK1 PGAM1 PGR PHB1 PHGDH PHLDA2 PIK3CA PIK3R1 PIK3R2 PIM1 PIN1 PKDCC PLBD1 POLR2I PPIA PPP1R12C PPP1R13B PRAME PRDX1 PREP PRH1 PRH2 PRR13 PSAT1 PSENEN PTHLH PXN PYCARD PYCR1 RAF1 RANBP9 RARA RASSF1 RB1 RBM7 RDM1 RECK RHEB ROS1 RRAD RRM1 RSBN1 S1PR1 SACK1F SDC4 SELENOS SH2B1 SHMT2 SIX4 SLC22A10 SLC2A1 SLC34A2 SMAD3 SMAD7 SOD2 SOS2 SSTR2 STAT3 SYP TBCD TDP1 TERT TGFA TLR3 TMEM135 TMPO TOP1 TOPORS TP53 TP53BP1 TRMT11 TSPAN7 TUSC2 UBE2C UCHL1 VANGL1 VEGFA WWOX XPC YY1 ZEB1 ZNF462 ZSCAN31 ZSWIM5
Column: 12672_2025_3622_MOESM2_ESM.xlsx-Sheet1-ABCB1

Genes (30): AKR1C1 AURKA CASP3 CAT CDK2 CDK6 CHEK1 CYP2C9 DAPK1 EGFR EPHA2 EPHB4 ESR1 ESR2 FHIT GSTM2 GSTP1 IGF1R KDR KIT MAPK1 MET MMP7 MMP9 NQO1 PDPK1 PGR PPIA RHEB SOD2
Column: 12672_2025_3622_MOESM5_ESM.xlsx-Sheet1-Gene_Symbol

Paper: PMC12480148
